Paper: PMC13577019
Source: Rummagene, which extracts columns of genes from supplementary tables. Genes are given as human symbols even where the study used another organism, and not in the table's order.

Column: v1.xml-Table_1-Primer_information; v1.xml-Table_2-Primer_information
Genes (5): ATP5PF, F2, F3, F5, F7
